Paper: PMC2797501
Source: Rummagene, which extracts columns of genes from supplementary tables. Genes are given as human symbols even where the study used another organism, and not in the table's order.

Column: 1756-9966-28-150.nxml--Gene_Symbol
Caption: Among the **2**  28 genes downregulated by HIF-1alpha more than 2.0-fold in three pairwise comparisonsNHEDC1KCND3SIRPaSLC16A14KCNG1SLC35F3COL3A1ZNF569IFT57TXNIPGATAD2BZNF92CREB3L2ZNF362SOCS2IGFBP3CYR61NUS1NEDD9FYBPRKCB1ERBB4ROR1IGF1RPHIPXRCC4BDNF
Genes (26): BDNF, CCN1, COL3A1, CREB3L2, ERBB4, FYB1, GATAD2B, IFT57, IGF1R, IGFBP3, KCND3, KCNG1, NEDD9, NUS1, PHIP, PRKCB, ROR1, SLC16A14, SLC35F3, SLC9B1, SOCS2, TXNIP, XRCC4, ZNF362, ZNF569, ZNF92
